Paper: PMC3903649
Gene lists read by software from the paper's tables and supplementary files (Rummagene). Names were converted to human gene symbols, whatever the organism studied; row order is not kept.

Column: pone.0087508.s002.xlsx-S2_LL_reg_genes-Gene_Symbol
Caption: **Tables S2**  List of statistically significant (pLikeValue <0.05) differentially regulated genes after PUMA analysis of LL samples (3047; FC, fold change). (XLSX)  Click here for additional data file
Genes (1774): AAGAB, AASDH, AASDHPPT, ABCB8, ABCB9, ABCC11, ABCC5, ABCG1, ABHD12B, ABHD17C, ABHD2, ABL2, ABRAXAS1, ACAP2, ACBD3, ACBD5, ACER3, ACHE, ACTG1, ACTL10, ACTR10, ADAM12, ADAMTS12, ADAMTS13, ADAMTS8, ADAR, ADCY1, ADGRL1, ADGRV1, ADH5, ADIPOQ, ADPRH, ADPRHL1, ADPRS, AFF4, AGBL1, AGBL3, AGFG1, AGGF1, AGPAT3, AIMP1, AK3, AK9, AKR7A3, AKTIP, ALAS1, ALAS2, ALCAM, ALDH5A1, ALOX12, AMDHD2, AMER1, AMZ2, ANAPC13, ANAPC5, ANGPT1, ANGPTL3, ANK1, ANKFY1, ANKRD11, ANKRD13A, ANKRD22, ANKRD28, ANKRD36, ANKRD36B, ANKRD44, ANKUB1, ANTXR1, ANTXR2, AP1G1, AP5S1, APMAP, APOA1, APOBEC3G, APOBR, APOF, APOL1, APOL6, APOOL, APPL2, AQP5, AQR, ARAP1, ARAP2, ARB2A, ARCN1, ARF1, ARG2, ARGLU1, ARHGAP15, ARHGAP21, ARHGAP30, ARHGAP35, ARHGEF12, ARHGEF2, ARHGEF7, ARID1B, ARL11, ARMC8, ARMCX3, ARPC2, ARPC5, ARSK, ASAP1, ASAP3, ASB7, ASIC1, ASPH, ASPM, ASPNAT, ASS1, ASXL1, ASXL2, ATAD2, ATG2A, ATG2B, ATM, ATN1, ATOSA, ATP11B, ATP12A, ATP13A4, ATP4A, ATP6V0A1, ATP6V0D2, ATP6V0E1, ATP6V1B2, ATP8B2, ATP8B3, ATP9B, ATRX, ATXN1, ATXN7, AVL9, AVPR1A, B2M, B4GALT1, BACE1, BACH1, BAD, BAG4, BCAN, BCL11A, BCL11B, BCLAF1, BCOR, BDH1, BDP1, BEAN1, BGN, BHLHE22, BIN2, BLTP2, BLZF1, BMAL1, BMP2K, BMP6, BMP8B, BOD1L1, BOLA2, BRD10, BRD2, BRIP1, BRWD1, BTBD7, BTG2, BTG3, BTN2A1, BTN2A2, BTN3A3, BTRC, C12orf76, C1QB, C5orf24, C8orf33, C9orf40, CA1, CAB39, CADM1, CALCA, CALCRL, CALD1, CALM3, CAMK1G, CAMK2D, CAMK4, CAMSAP1, CAND1, CAPN2, CAPRIN1, CARD11, CARMIL1, CASP4, CASR, CASZ1, CAVIN3, CBL, CBX3, CBX5, CCDC125, CCDC13, CCDC15, CCDC186, CCDC50, CCDC61, CCDC7, CCDC88A, CCL2, CCND2, CCND3, CCNDBP1, CCNF, CCNG2, CCNL1, CCNT1, CCR1, CCSAP, CD276, CD320, CD36, CD40, CD47, CD59, CD84, CDADC1, CDAN1, CDC123, CDC14A, CDC20B, CDC25B, CDC25C, CDC27, CDC42EP3, CDC42SE1, CDC50B, CDH16, CDK1, CDK12, CDK14, CDK15, CDK5RAP2, CDK6, CDK9, CDKN3, CDS2, CDV3, CELF4, CELSR1, CENPE, CENPN, CENPV, CEP104, CEP290, CEP295, CEP350, CEP44, CEP57, CEP63, CEP85, CEP89, CERK, CERT1, CFAP251, CFLAR, CGAS, CHD2, CHD5, CHD6, CHD7, CHD9, CHMP1B, CHST11, CIBAR1, CIRBP, CISH, CLCN1, CLCN3, CLCN5, CLEC11A, CLIC1, CLINT1, CLIP1, CLK3, CLK4, CLN8, CLTC, CLVS2, CMTM4, CMTM6, CMTR1, CNBP, CNOT6L, CNOT8, CNTN2, CNTNAP5, CNTRL, COA1, COBLL1, COG3, COIL, COL12A1, COL14A1, COL1A1, COL8A1, COPE, COPS3, COQ10B, COQ7, COX15, CPA4, CPEB4, CPNE6, CPNE8, CPSF2, CRADD, CREB1, CREBZF, CRIM1, CRKL, CSNK1G1, CSPP1, CSTF2T, CTDSP2, CTDSPL, CTH, CUL1, CUL4A, CUL5, CUX1, CWF19L2, CXCL1, CXCL2, CXCL8, CYLD, CYP11B1, CYP19A1, CYP1B1, CYP2C9, CYP2E1, CYP3A43, CYP4V2, DAAM1, DAPK2, DAPP1, DBF4B, DCAF1, DCAF16, DCHS1, DCLRE1A, DCUN1D1, DDHD1, DDX18, DDX21, DDX6, DECR1, DEFB129, DELE1, DENND1B, DENR, DESI2, DGKG, DGUOK, DHRS1, DHRS2, DHX33, DHX36, DHX40, DHX57, DHX58, DHX9, DIAPH1, DLG1, DLX6, DMWD, DNAAF5, DNAH17, DNAH6, DNAH7, DNAJB11, DNAJC1, DNAJC13, DNAJC21, DNAJC24, DNAJC3, DNAJC7, DNAJC9, DNASE1, DNM2, DNMBP, DNTTIP1, DOCK11, DOHH, DOLK, DPP8, DSEL, DUSP1, DYNC1H1, DYNC1LI1, DYRK1B, EBAG9, EBF1, ECPAS, EEA1, EEF1A1, EEF1G, EFCAB13, EFCAB14, EGR1, EGR2, EGR3, EHBP1, EHD4, EID2B, EIF1, EIF3A, EIF4A1, EIF4B, EIF4G1, EIF4H, ELAC1, ELAPOR2, ELAVL4, ELK1, ELK4, ELL, ELOA, ELOVL5, EML4, ENPP4, ENTPD1, EP400, EPB41L4A, EPB42, EPCIP, EPHB4, EPOR, EPS15L1, EPS8L2, ERC1, ERG28, ERGIC1, ERLEC1, ESCO1, ESD, ESYT3, ETNK1, ETS1, ETV1, ETV3, EVI5, EXOC2, EXOC4, EXOSC1, EXTL3, EZH1, FABP7, FADD, FAF2, FAM107B, FAM114A1, FAM120A, FAM120AOS, FAM120B, FAM135A, FAM168B, FAM169A, FAM186A, FAM3A, FAM3C, FAM8A1, FANCB, FANCM, FAS, FASTKD5, FAT2, FBN1, FBXL17, FBXL3, FBXO28, FBXO4, FBXO42, FBXO8, FBXO9, FBXW12, FCF1, FCHO2, FCRL5, FDFT1, FER, FERMT2, FEZ2, FEZF2, FGFR1, FGFR1OP2, FGFR2, FILIP1, FIP1L1, FKBP15, FKBP8, FLACC1, FLAD1, FLNC, FMR1, FNDC3B, FNIP1, FNTA, FNTB, FOS, FOSB, FOXJ3, FOXO3, FOXP1, FOXP2, FPR2, FRA10AC1, FRAT2, FRMD3, FRYL, FUBP1, FUS, FUT8, FYRD1, FYTTD1, G0S2, G2E3, G3BP1, GAB2, GABARAPL1, GABRA4, GADD45B, GALC, GALE, GALM, GALNT10, GALNT16, GALNT5, GAPVD1, GARIN4, GATA1, GATB, GBP5, GCN1, GCNT2, GDAP2, GFM1, GFM2, GGACT, GGCX, GGNBP2, GHRHR, GIPC2, GIT2, GKAP1, GLCCI1, GLMP, GLOD4, GMPR2, GNA13, GNB1L, GNB4, GOLGA8A, GOLGA8B, GOLGB1, GOLIM4, GON4L, GOPC, GOSR2, GP6, GPALPP1, GPAT4, GPATCH2, GPATCH2L, GPIHBP1, GPKOW, GPR20, GPR63, GPR65, GPRASP3, GRAMD2B, GRB10, GRK3, GSN, GSTK1, GTF2A1, GTF2A2, GTF3C3, GTPBP1, GUCA1A, GXYLT1, GYPA, H2AC18, H2AC6, H3-3B, H4C3, H6PD, HABP4, HACD1, HACD2, HADHA, HAUS2, HAUS8, HBD, HBM, HBS1L, HCAR3, HCLS1, HDAC5, HDAC6, HDGFL2, HEATR1, HECTD1, HECTD4, HELQ, HELZ2, HEMK1, HEMK2, HERC1, HERC4, HEXIM1, HIC2, HIPK4, HLA-A, HLA-C, HLA-DQA1, HLA-DQB1, HLA-E, HLA-F, HLA-G, HMGB1, HMGCR, HMGN2, HMGN4, HMMR, HNRNPD, HNRNPDL, HNRNPH2, HNRNPH3, HNRNPK, HNRNPLL, HNRNPM, HOOK1, HPR, HSD17B14, HSDL2, HSPA8, HSPH1, HTATSF1, ICAM1, IDS, IDUA, IER2, IER3, IFI35, IFIT3, IFIT5, IFNA5, IFNAR1, IFNAR2, IGF2R, IGSF6, IK, IKZF3, IL13RA1, IL17RA, IL18BP, IL1A, IL23R, IL27RA, IL34, IL6ST, IL7, ILF3, ILRUN, ING1, INO80D, INPP1, INPP4A, INTS9, IPO8, IQCH, IRAG2, IRAK1BP1, IRAK3, IREB2, IRF2BP2, IRF5, IRF9, IRX2, ITFG1, ITFG2, ITGB3, ITPR1, ITPR2, ITPRID2, ITPRIPL2, ITSN2, IVNS1ABP, IWS1, JADE1, JADE2, JAK1, JRK, JUN, JUNB, KANSL1L, KANSL3, KAT6A, KAZN, KBTBD2, KCMF1, KCNA3, KCNE1, KCNIP1, KCNJ4, KCNS2, KCTD7, KDM3A, KDM4C, KDM5A, KDM6A, KDM7A, KHDRBS1, KIAA1191, KIAA1217, KIF11, KIF13A, KIF1B, KIF21A, KIF2A, KIF3A, KIT, KIZ, KLF12, KLF2, KLF6, KLF9, KLHDC10, KLHL22, KLHL24, KLHL6, KLHL8, KLK11, KLK3, KMT2A, KMT2C, KMT5A, KMT5B, KNOP1, KPNA1, KPNA2, KPNB1, KRAS, KRR1, KRT78, KRTAP10-11, KTN1, LAMB4, LARP4, LARS1, LATS2, LCP2, LDB1, LGALS8, LIMS1, LLGL1, LMAN2, LMBR1, LMO2, LMO4, LMO7, LNPEP, LOC728743, LPGAT1, LPIN3, LPP, LPXN, LRATD1, LRCH3, LRP12, LRRC58, LRRC59, LRRC8C, LSG1, LSM11, LSM12, LSM14B, LTAP1, LTB4R, LTN1, LTV1, LUZP1, LXN, LZTS2, MAB21L4, MAEA, MAG, MAGIX, MAGOH, MAGT1, MAK, MAN1A2, MAN2A1, MAP1LC3B, MAP2K6, MAP2K7, MAP3K2, MAP3K7CL, MAP4, MAP4K5, MAP7D3, MAP9, MAPK13, MAPK8IP2, MAPKAPK2, MAPRE1, MBD4, MBNL1, MBNL2, MBNL3, MBOAT7, MBTD1, MCAM, MCL1, MCTP1, MCTP2, MDM2, MDM4, ME2, MED1, MED13, MED13L, MED27, MED28, MED31, MEF2A, MEGF10, METTL13, METTL16, METTL3, MFAP1, MFAP3, MFGE8, MFNG, MGAT4A, MIA3, MIB2, MIPOL1, MIS18BP1, MLH3, MLLT10, MLLT3, MLXIPL, MOB1A, MOS, MPHOSPH8, MPHOSPH9, MPI, MPP7, MPPED2, MPRIP, MPZL3, MRE11, MRO, MRPL57, MRPS5, MS4A6A, MS4A7, MSH6, MSL1, MSL2, MSRB1, MSX2, MT-ND6, MTA2, MTAP, MTCL1, MTERF2, MTERF4, MTF1, MTG1, MTMR1, MTMR10, MTMR14, MTMR4, MTMR8, MTO1, MTPAP, MTPN, MTURN, MTUS1, MUC5B, MXD1, MYB, MYBBP1A, MYH14, MYL4, MYLIP, MYO19, MYOZ3, MYRF, NAA15, NAAA, NAB1, NACC2, NADK, NAE1, NAGK, NAIF1, NAPB, NAPEPLD, NASP, NAT16, NBAS, NBEAL1, NBN, NBPF1, NBR1, NCKIPSD, NCOA3, NCOA6, NCOA7, NCOR2, NCS1, NDUFA10, NDUFB1, NDUFS4, NDUFS8, NEBL, NECTIN1, NECTIN2, NEK1, NEU4, NEUROG1, NF1, NF2, NFAT5, NFATC3, NFE2L2, NFIC, NFIL3, NFIX, NFX1, NFYA, NIBAN3, NID2, NIFK, NIN, NIPBL, NKAPD1, NKAPL, NKTR, NLK, NLRC5, NLRP14, NME1, NME9, NOL4L, NOLC1, NOM1, NOS1, NPAT, NPB, NR1D2, NR1I3, NR2C2, NRBF2, NRIP1, NSD3, NSMAF, NSUN6, NT5C2, NT5DC1, NTNG2, NUMB, NUP214, NUP98, OAF, OCIAD1, ODF1, OGA, OGFRL1, OGT, OLFM3, OPA1, OR10J1, OR1E1, ORAI1, OSBP2, OSBPL6, OSBPL8, OSBPL9, OSGEPL1, OSM, OTUD4, OXCT1, OXER1, PAAF1, PABPN1, PACRG, PACS2, PAICS, PAIP2, PAK1, PAK2, PALS1, PANX2, PAPPA, PAQR6, PARP14, PARP9, PARPBP, PARVB, PASK, PATJ, PATL2, PATZ1, PAXBP1, PBX1, PCBD2, PCBP2, PCDH15, PCIF1, PCLAF, PCM1, PCMTD1, PCMTD2, PCNP, PCNT, PCNX1, PCNX2, PCSK5, PCSK9, PDCD2, PDCD4, PDCD6, PDCD7, PDE4DIP, PDE8A, PDK3, PDLIM7, PDS5A, PDX1, PDXDC1, PDZD9, PDZK1IP1, PERM1, PEX13, PEX3, PGBD4, PGM2L1, PHACTR2, PHF13, PHF20L1, PHF3, PHKB, PHOSPHO2, PHTF1, PHTF2, PI4K2B, PIAS2, PIGX, PIH1D1, PIK3C3, PIK3CB, PIK3R5, PIM1, PIM2, PIP4K2B, PIP5K1A, PKP4, PLA2G12A, PLA2G12B, PLAA, PLCG2, PLEC, PLEK, PLEKHA8, PLEKHF2, PLK4, PLXNA3, PMAIP1, PMEPA1, PML, PNISR, PNN, PNP, PNPT1, POGK, POLH, POLK, POLR2C, POLR3A, POLR3G, POLR3K, PON3, POSTN, PPA2, PPIA, PPIL2, PPM1F, PPM1K, PPM1L, PPME1, PPP1CC, PPP1R10, PPP1R12A, PPP1R14A, PPP1R15A, PPP1R3B, PPP1R3D, PPP2CA, PPP2R3C, PPP2R5A, PPP4R2, PPP4R3A, PPP6C, PPP6R3, PRC1, PRDM2, PRDM6, PRELID3B, PREX1, PRKCI, PRKD3, PRKRA, PRKRIP1, PRMT2, PROZ, PRPF18, PRPS1, PRR14L, PRR16, PRRC1, PRRC2C, PSD4, PSKH2, PSMA3, PSMB10, PSMB7, PSMB9, PSMD4, PSME1, PSME4, PSMG1, PTAR1, PTBP3, PTEN, PTER, PTGER1, PTGR3, PTGS2, PTN, PTP4A1, PTP4A2, PTPN12, PTPN9, PTPRA, PTPRC, PUS10, PVR, PWWP2A, QKI, QNG1, QSER1, RAB11A, RAB14, RAB18, RAB26, RAB27B, RAB3IP, RAB5IF, RABGAP1L, RABL3, RAD17, RAD23A, RAD23B, RALB, RALBP1, RALGAPA2, RALGAPB, RALGPS1, RALYL, RANBP2, RANBP9, RAPGEF2, RARA, RASA3, RASL10A, RASSF4, RASSF5, RB1, RBBP6, RBFA, RBFOX2, RBIS, RBM12B, RBM15, RBM25, RBM26, RBM27, RBM33, RBM39, RBM43, RBM8A, RBMS1, RECQL5, REL, REPS2, RET, RFC1, RFC5, RFFL, RGS5, RHEB, RHO, RHOA, RHOB, RHOBTB3, RHOH, RHOT1, RIF1, RIGI, RIN3, RIOX2, RIPK1, RIPK2, RIPOR2, RMND5A, RNASEH1, RNASET2, RNF103, RNF114, RNF130, RNF141, RNF169, RNF19A, RNF213, RNF24, RNF5, RNPC3, ROPN1L, RORA, ROS1, RPA1, RPGRIP1, RPL35A, RPL38, RPS11, RPS24, RPS6KB1, RPUSD3, RRAGD, RSRC1, RSRC2, RSRP1, RTCB, RTF2, RTL3, RTP4, RTTN, RUFY2, RUFY3, RUNDC3A, S100G, SACK1C, SAMD11, SAMD9L, SAMHD1, SAP130, SAP30L, SAR1B, SART3, SAV1, SCAMP5, SCARF1, SCFD1, SCML4, SCRN3, SCUBE3, SCYL3, SDAD1, SDCCAG8, SEC14L1, SEC22B, SEC22C, SEC24D, SECISBP2L, SEMA3C, SEMA5A, SENP2, SERBP1, SERINC3, SERPINB11, SERPINI2, SESN2, SESTD1, SET, SETD2, SETDB2, SETX, SF3A1, SF3B1, SFSWAP, SFT2D1, SGK1, SGMS2, SGO2, SGTB, SH3BP2, SH3BP5L, SH3GLB1, SH3TC1, SHMT2, SIGLEC7, SIK3, SIKE1, SINHCAF, SKAP2, SKIC3, SLC11A2, SLC12A5, SLC15A2, SLC16A6, SLC16A7, SLC17A5, SLC19A1, SLC22A1, SLC24A4, SLC25A13, SLC25A29, SLC25A36, SLC25A39, SLC29A4, SLC30A7, SLC35A2, SLC35D1, SLC36A4, SLC38A1, SLC38A2, SLC38A5, SLC39A6, SLC44A1, SLC44A5, SLC48A1, SLC4A7, SLC5A12, SLC5A3, SLC6A2, SLC6A4, SLC7A8, SLC8A1, SLCO1A2, SLF1, SLF2, SLFN5, SLX4IP, SMAD2, SMAD5, SMAD9, SMARCA4, SMARCD2, SMC1A, SMC3, SMC4, SMC5, SMCHD1, SMG1, SMG7, SMPD1, SMURF2, SNAPC3, SNRK, SNRPN, SNTB2, SNX13, SNX20, SNX9, SON, SOS1, SOS2, SP100, SP110, SP4, SPAG9, SPATA1, SPEN, SPIDR, SPIN1, SPINK2, SPMIP3, SPPL2B, SPRR3, SPRY1, SPTAN1, SPTBN1, SPTLC1, SQOR, SREK1, SRGAP2, SRPK1, SRPRA, SRRM2, SRSF11, SRSF2, SRSF3, SRSF5, SRSF8, SSBP1, SSH2, SSMEM1, SSPN, SSU72, SSX2IP, ST3GAL6, ST6GAL1, ST8SIA4, ST8SIA5, STAG1, STAMBPL1, STAT1, STAT2, STAT3, STK17B, STK24, STK4, STOX1, STRADA, STRBP, STRN, STT3B, STX16, STX2, STX3, STXBP3, STYX, SULT1E1, SUPT16H, SUPT4H1, SYCE3, SYCP2L, SYCP3, SYNCRIP, SYNE2, SYNJ2BP, SYNPO2, SYT16, SYT5, SYT9, SYTL3, SYTL4, TACC1, TADA2B, TAF11, TAF13, TAF15, TAF1B, TAF1L, TAF3, TAF9B, TAGAP, TAMM41, TANC2, TANK, TAOK1, TAP1, TAPBP, TATDN3, TBC1D1, TBC1D24, TBC1D32, TBK1, TBL1X, TBL1Y, TCF4, TCF7L2, TCP11L2, TCTA, TCTN3, TDRD7, TECPR1, TENT2, TERB2, TERF1, TES, TET2, TEX13A, TFAM, TFDP2, TFEC, TFG, TFRC, TGFBR2, TGIF1, TGOLN2, THADA, THBS4, THOC2, THRA, THRAP3, THUMPD3, TIA1, TINF2, TLE1, TLE4, TLK1, TLR2, TLR3, TM9SF3, TMCC1, TMCC2, TMEM107, TMEM131, TMEM144, TMEM151B, TMEM161B, TMEM167B, TMEM174, TMEM183A, TMEM200B, TMEM217, TMEM267, TMEM33, TMEM43, TMEM80, TMEM91, TMEM95, TMOD3, TMTC3, TMTC4, TMX3, TNF, TNFAIP2, TNFRSF10B, TNFRSF12A, TNFSF10, TNN, TNPO1, TNRC18, TOB2, TOMM70, TOP1, TOP2A, TOR1A, TOR1B, TOX4, TPM4, TPPP3, TPR, TPRG1L, TRA2A, TRA2B, TRAF4, TRAFD1, TRAPPC11, TRAPPC2L, TRD, TREX1, TRIB1, TRIM13, TRIM2, TRIM33, TRIM4, TRIM59, TRIM69, TRIML2, TRIO, TRIP12, TRMT13, TRMT5, TRO, TRPM7, TRPS1, TSC2, TSHZ2, TSLIG3A, TSLIG3B, TSPAN12, TTBK2, TTC14, TTC3, TTPAL, TUB, TUBA1B, TUBA1C, TUBB, TUBGCP2, TUG1, TULP1, TULP4, TUT7, TXN, TYMP, U2AF1, U2SURP, UBA6, UBALD2, UBE2B, UBE2G1, UBE2J1, UBE2K, UBE2L6, UBE2Z, UBE4B, UBN1, UBN2, UBR2, UBR5, UBXN2A, UCKL1, UFL1, UGCG, UGP2, UGT2A3, UHMK1, UHRF1, UIMC1, UMOD, UNC13C, UNC93B1, UPK3B, UPP1, UQCRB, USP1, USP10, USP15, USP16, USP25, USP49, USP6, USP7, USPL1, UTP23, UTP25, UTP6, UTS2, VAMP5, VAPB, VCL, VCPIP1, VEPH1, VEZF1, VIPR2, VIRMA, VPS13B, VPS13C, VPS50, VPS72, VRK3, VSNL1, VTI1A, VWA7, WAC, WAPL, WASHC4, WASL, WDFY2, WDFY3, WDR1, WDR11, WDR26, WDR36, WDR59, WDR62, WFS1, WIPI1, WIPI2, WNT2, WSB1, WTAP, WWC1, WWC2, XIAP, XPNPEP3, XPO5, XRCC5, XRN1, XYLT2, YLPM1, YME1L1, YPEL5, YRDC, YTHDC1, YTHDC2, YWHAH, YWHAZ, ZAN, ZBED6, ZBTB1, ZBTB20, ZBTB24, ZBTB34, ZBTB35, ZBTB42, ZBTB43, ZBTB7B, ZC3H11A, ZC3H12A, ZC3H13, ZC3H7A, ZC3H7B, ZC3HAV1, ZCCHC2, ZDHHC13, ZDHHC18, ZDHHC2, ZEB2, ZER1, ZFAND5, ZFHX4, ZFP30, ZFP36, ZFP90, ZFP91, ZFR, ZGRF1, ZHX2, ZKSCAN4, ZMAT1, ZMYM2, ZMYM5, ZMYND8, ZNF12, ZNF124, ZNF140, ZNF160, ZNF207, ZNF219, ZNF223, ZNF224, ZNF257, ZNF280D, ZNF286A, ZNF287, ZNF324, ZNF331, ZNF341, ZNF347, ZNF396, ZNF407, ZNF415, ZNF44, ZNF468, ZNF483, ZNF518A, ZNF548, ZNF559, ZNF566, ZNF567, ZNF586, ZNF597, ZNF609, ZNF621, ZNF626, ZNF638, ZNF667, ZNF669, ZNF677, ZNF688, ZNF703, ZNF709, ZNF770, ZNF778, ZNF780B, ZNF782, ZNF800, ZNF831, ZNF865, ZNF883, ZNF93, ZNFX1, ZSCAN1, ZSCAN18, ZSWIM2, ZXDC
